Paper: PMC8907857
Gene lists read by software from the paper's tables and supplementary files (Rummagene). Names were converted to human gene symbols, whatever the organism studied; row order is not kept.

Column: DataSheet2.xls-Low_2_5XvsLow_CON-Symbol
Caption: Click here for additional data file
Genes (173): SYK, RESF1, KHDRBS3, ADRA1A, CHRNA2, SEMA3D, KIRREL3, ANXA2, WDR5, MPZL1, RASA1, ARRDC3, KLHL14, PPP2R2A, CLIC3, FRMD5, IPO5, MAP2K6, CIBAR2, MPLKIP, SARAF, TLE1, PAGE4, FABP2, PUDP, ALG6, MAPK8, MYOM2, ST3GAL4, DMAC1, ATP6AP2, PLA2G2E, CYB5R3, CA10, TFPI, LRRK2, LCP2, ST8SIA3, PIK3R4, NUDT12, AP4B1, MELK, SLC16A7, PRAME, NDST3, TMEM168, CRISPLD1, CD200, PLPP4, CADM1, RNF122, UBN2, RPL34, ASAP1, RAB37, VIPR2, ETAA1, KCTD1, ZNF75D, DHX15, PRR5, TLE4, CETN1, GALNT17, PAK1, ACSS3, NDUFB7, UBE3A, ACBD6, SIM1, GHITM, GNAI1, RPS6, GRXCR2, HOOK1, ADGB, ZP4, COMTD1, SET, ITGB8, RGS18, GADD45G, PLA2G7, TBXT, CFAP126, LRRC71, ACER2, FERMT1, FSTL5, CDCA7L, TAB3, OSR1, BASP1, FAM229B, GFRA3, DUSP11, PREP, TFG, CCDC93, CDH8, FUNDC1, BBS9, TTI2, TFF3, SPTAN1, GRIK1, TENT4A, RGS7, PTP4A1, GC, BRINP1, PPP6R3, MRPS11, SELENOH, PROKR2, LYRM1, MKLN1, YBX1, FMR1NB, ISY1, P2RY1, INTS10, ZNRF2, CLINT1, ELAPOR2, RHOU, SLC25A14, TMEM183A, HDAC8, CEP120, PEX2, CEP162, ACO1, BCKDHB, TENM3, MSN, ARFGAP3, CXCL13, UBE2D1, SLC46A2, TAGAP, GRIN3A, CRY2, YPEL5, ADCYAP1, GRIA1, C1QTNF7, TWIST1, ADGRL2, DIPK2A, CPS1, THBD, IL2, ERI1, PTPRU, PLOD3, LRGUK, NDUFAF4, RMI1, BTBD17, KCNK9, TSEN15, CCR2, NONO, NRDC, CDH10, IFITM3, SPZ1, KYNU, TSPAN5, MSANTD3, SRARP, GSG1

Column: DataSheet2.xls-Low_5_0XvsLow_2_5X-Symbol
Caption: Click here for additional data file
Genes (155): FABP2, AZI2, SEC23IP, MYOM2, KYNU, ACO1, ERI1, MAP2K6, IL2, IRF4, PUDP, RBFOX1, LRRC71, SEMA3D, ST8SIA5, XCL1, PLA2G2E, TBXT, RNF122, MAPK8, CFAP126, PAK1, CEMIP2, TSEN15, GALNT17, NDUFB7, RAB37, RASA1, CLINT1, SNTN, PLCB1, GRPR, PPP2R2A, ADCYAP1, LGSN, MSN, FSTL5, AP4B1, CLIC3, R3HDM2, ARFGAP3, TENM3, CADM1, IL33, HDAC8, KLF4, NDST3, SYK, SAXO1, KCTD1, ADAMTS3, CD200, PUF60, PTP4A1, RESF1, CCDC93, PDCD1, SLC16A10, DUSP11, TLE4, ETAA1, RPS6, UBE3A, TFF3, DMAC1, TMPRSS7, LRRC7, RHOU, GNAI1, MRPS11, ZNF395, CHMP4B, GRIK1, ZNF75D, BTBD17, CCR2, SLC16A7, SLC25A14, KTN1, SPCS3, CHRNA2, ALG6, ST8SIA3, FRMD5, BCKDHB, PLA2G7, CPS1, SSR1, IPO5, GFRA3, PRAME, HSD17B4, ARRDC3, CTSC, ACBD6, LYRM1, TTI2, NFIA, POLR3K, GRIA1, NLGN1, PDE5A, IYD, COMTD1, CA10, CDH8, VIPR2, YPEL5, CRISPLD1, TSPAN5, ZP4, GHITM, NUDT12, ELAPOR2, RBM27, RDH14, TWIST1, RSU1, ITGB8, CLDN8, SET, RGS7, KLHL14, SFRP1, MPZL1, PTPRU, SELENOH, PSPC1, ADGRL2, DIPK2A, TENT4A, NRDC, PPP6R3, PRM1, TMEFF2, ACER2, CDCA7L, FERMT1, IFITM3, BRINP1, CERS6, PREP, GSG1, CIBAR2, INTS10, RPL34, HOOK1, ZNRF2, FMR1NB, NUAK1, BBS9, LRGUK, NDUFAF4, KIR3DL1, TWIST2

Column: DataSheet2.xls-Low_5_0XvsLow_CON-Symbol
Caption: Click here for additional data file
Genes (152): BCKDHB, SARAF, ARRDC3, TENM3, PROKR2, RDH14, CYB5R3, ZP4, KCTD1, ERI1, BASP1, SPTAN1, CFAP126, PLCB1, PPP6R3, DCAF6, TFF3, SIM1, MAPK8, PPP2R2A, MSANTD3, TBXT, DHX15, CDH10, FRMD5, PAK1, ZNF692, ZNF395, CHRNA2, PRAME, ST8SIA3, ATP13A1, CEMIP2, SERPINA7, WRN, POLR3K, LMF2, YPEL5, PAGE4, MET, TFG, NDUFB7, RGL1, DMAC1, TWIST1, WDR75, RPL34, GRIK1, GRXCR2, CERS6, ACBD6, CCR2, PSPC1, ADCYAP1, RPS6, MSN, TM9SF3, MAP2K6, SFRP1, CA10, GRIA1, TMX3, BTBD17, MKLN1, ITGB8, HPDL, TLE4, UBE3A, CEP162, TFPI, PIK3R4, ANXA2, VIPR2, ST8SIA5, SELENOH, PTP4A1, DNAJC27, COMTD1, ARFGAP3, CTSC, PYCR3, LRRC71, ZNRF2, BRINP1, ZNF75D, IFITM3, WDR5, SAXO1, LRGUK, CIBAR2, NDUFAF4, SLC16A7, SNTN, HDAC8, MCEE, CADM1, CLIC3, FERMT1, CD200, LCP2, GALNT17, CRY2, GSG1, VSTM2A, GNAI1, AZI2, P2RY1, FBXL20, GHITM, FMR1NB, CDH8, MAB21L1, IL2, LRRK2, GFRA3, SEL1L, KYNU, RNF122, CCDC93, PREP, PUF60, KIRREL3, LYRM1, SET, DIPK2A, ADGRL2, LGSN, UBN2, RSU1, MPZL1, PTPRU, NUDT12, RIPK2, CHMP4B, TMEM183A, SEMA3D, GADD45G, SYK, CLINT1, IRF4, TTI2, NRDC, RHOU, ALG6, CYB5A, KHDRBS3, ACER2, ASAP1, INTS10, CPS1, SLC27A2, FABP2

Column: DataSheet2.xls-High_CONvsLow_CON-Symbol
Caption: Click here for additional data file
Genes (184): BBS9, NDUFB7, SLC35B4, ADCYAP1, MPLKIP, INTS10, PLCB1, TMUB1, GNAI1, SLC16A7, BASP1, LRRC7, KCTD3, LRGUK, ZNRF2, PLA2G2E, GRIK1, NLGN1, MKLN1, CIBAR2, SYK, ZNF395, PLOD3, LRRC71, ATP6AP2, AZI2, TLE1, FAM229B, FMR1NB, FABP2, ACSS3, GSG1, TMEM183A, NFIA, SET, OSR1, DNAJC27, SERPINA7, TFF3, PDGFA, RGS7, PAGE4, CDH10, RGS18, PEX2, NUDT12, NABP1, BRINP1, TWIST1, FUNDC1, CTSC, FBLN5, P2RY1, RPL34, HOOK1, HDAC8, GFRA3, PYCR3, UBN2, C1QTNF7, IL2, BET1, BTBD17, SPZ1, BCKDHB, PTP4A1, SNTN, ST8SIA5, CD200, KIRREL3, LCP2, GHITM, RHOU, RMI1, SLC27A2, DMAC1, SEMA3D, ACO1, MAPK8, MAB21L1, ALG6, DCAF6, ARFGAP3, CEP120, TFF2, PPP2R2A, PROKR2, RDH14, ACER2, ELAPOR2, YPEL5, MSANTD3, TLE4, KATNBL1, ANO5, CLIC3, TMEM168, ZNF75D, RPL10L, PREP, CHRNA2, RAB33A, AP4B1, NDUFAF4, KCTD1, CETN1, CEP162, PRAME, KLF4, MSN, MELK, RESF1, SARAF, CRISPLD1, VIPR2, PLPP4, ADAMTS3, TBXT, TFPI, GRIA1, METAP1, VWF, FBXL20, MET, CA10, SLC38A9, CCDC93, PLA2G7, PIK3R4, CHM, SEC23IP, LGSN, PPP6R3, ST8SIA3, TFG, LMF2, KYNU, ZNF350, NDST4, TMSB10, ACBD6, CPS1, IYD, CYB5R3, GALNT17, RIPK2, CRY2, KTN1, TERB2, ZNF692, POMK, ENPP3, PAK1, CEMIP2, TENM3, CDH8, ARRDC3, SLC25A14, FERMT1, CFAP126, TTI2, DHX15, RNF122, NONO, BRINP3, CLINT1, SYAP1, LYRM1, ERI1, ZP4, TSPAN5, PARD6G, TAGAP, RBFOX1, ITGB8, KLHL14, IFITM3, RSU1, SLC15A4, ADGRL2, SFRP1, FRMD5, CDCA7L, CADM1

Column: DataSheet2.xls-High_2_5XvsLow_2_5X-Symbol
Caption: Click here for additional data file
Genes (173): NLGN1, ZNF395, HOOK1, MRPS11, NRDC, CHD1L, LRRTM2, SLC16A10, RESF1, TTI2, HDGFL3, ASAP1, ZP4, NDUFAF4, GALNT17, IFITM3, ADAMTS3, GADD45G, MSN, IL33, PRAME, SUPT3H, PPP6R3, PLA2G4A, CDCA7L, PUF60, SLC16A7, MPZL1, BRINP1, ADCYAP1, PREP, PTP4A1, FAM229B, IPO5, ARFGEF1, AP1S1, ERI1, GC, TMEM183A, CFAP126, CDH10, LRRC7, HDAC8, GNAI1, CCR2, ADGRL2, BCKDHB, CCDC127, PIK3R4, C1QTNF7, ETAA1, RGL1, YPEL5, CRISPLD1, CA10, VIPR2, KATNBL1, ARRDC3, NDST3, UBE3A, SEMA3D, PAK1, ZNRF2, CPS1, TMEFF2, MAP2K6, LMF2, TMPRSS7, FRMD5, SNTN, TFPI, LGSN, HSD17B4, RHOU, CYB5R3, ADGRL3, HPDL, GRIK1, NXNL2, PLPP4, RGS7, BASP1, GYPC, NONO, TFF3, SET, TLE4, GSG1, ZNF75D, GHITM, PIK3CG, SLC39A10, RPL34, ACSS3, PTPRU, ZNF449, IL2, TWIST1, CLIC3, TSPAN5, ADGRB1, UBE2D1, LRRC71, ST8SIA3, PLPPR1, CCDC93, PSPC1, POLR3K, NDUFB7, MAPK8, TMED3, KLHL14, GRIN3A, TAGAP, SEC23IP, ALG6, XCL1, PPP2R2A, ACO1, BRINP3, TENM3, RNF122, DHX15, ZNF350, LRGUK, NUDT12, CEP162, IRF4, NFIA, MSANTD3, RPS6, CERS6, SFRP1, CLINT1, GRXCR2, DNAJC27, KCTD3, ADRA1A, DMAC1, ARFGAP3, ATP6AP2, LAMA4, ITGB8, FERMT1, DUSP11, UBN2, UBE2E2, CADM1, INTS10, AP4B1, VGLL3, WDR5, FBXL20, GBE1, ST3GAL4, MELK, SELENOH, RPL19, RASA1, DIPK2A, CAVIN4, LYRM1, SLX9, GCSAM, FUNDC1, RDH14, PLOD3, SARAF, PANX1, FABP2, SPTAN1, SPZ1, ANXA2

Column: DataSheet2.xls-High_5_0XvsLow_5_0X-Symbol
Caption: Click here for additional data file
Genes (172): GRIK1, MAP2K6, TLE4, CYB5A, SET, BRINP1, BTNL9, SPZ1, CFAP126, SNTN, TENM3, ADAMTS3, CPS1, TMED3, BBS9, TMUB1, ANO5, SEC23IP, CCDC93, RASA1, TFPI, GABRB3, IL2, CCDC80, TFF3, IL17RD, LRRTM2, CADM1, AGO2, PLA2G7, ACBD6, NDUFB7, UBE2D1, SLC16A10, SARAF, CEP162, FERMT1, PPP2R2A, YPEL5, HOOK1, ITGB8, ADCYAP1, GBE1, DEDD2, PRAME, DNAJC27, FAU, SLC25A14, TMPRSS7, CHM, LRRC71, RGR, RNFT1, NXNL2, ADGRL2, TNFRSF10D, LMF2, RNF122, TTI2, ASPH, CHMP4B, TAGAP, HPDL, GADD45G, NDST3, PLCB1, TSPAN5, CTSC, GRIA1, TBXT, ASB4, TMEM168, ZNF395, TWIST1, ST3GAL4, BCKDHB, DUSP26, ST8SIA3, SPCS3, PAK1, GHITM, UBE2E2, PREP, TERB2, MRE11, ARRDC3, PIK3R4, MSN, BASP1, TFF2, GYPC, ADRA1A, RBFOX1, PUF60, SLC39A8, DOCK9, PYCR3, PDE8A, ZNF75D, CYB5R3, GALNT17, IFITM3, SEMA3D, ISY1, ERI1, CLINT1, DMAC1, NDUFAF4, SYK, FRMD5, NDST4, LRGUK, AP4B1, GNAI1, IRF4, KIRREL3, OSR1, CA10, PGM5, FMR1NB, ZNF350, IZUMO3, FABP2, CCR2, MSANTD3, UBE3A, PLOD3, CHRNA2, RGS7, RPL34, PUDP, ALG6, NONO, KYNU, AEBP2, YBX1, CIBAR2, HDAC8, ZNRF2, NFIA, GC, KCTD3, NAA15, PLA2G2E, FAM229B, POLR3K, KCTD21, LYRM1, SHISAL2B, TMSB10, NUDT12, SFRP1, ACSS3, MYOM2, ARFGAP3, INTS10, VIPR2, GCSAM, SLC16A7, COMTD1, DIPK2A, KLF4, SLC39A10, KLHL14, DHX15, FSTL5, PTPRU, PTP4A1, TLE1, MPZL1, PPP6R3, CHST7

Column: DataSheet2.xls-High_5_0XvsLow_CON-Symbol
Caption: Click here for additional data file
Genes (171): NRDC, IFITM3, TMUB1, CYB5A, ASB4, FSTL5, TLE1, RASA1, TMED3, ZNF350, CTSC, CPS1, INTS10, FERMT1, ST8SIA3, ATP6AP2, DMAC1, FMR1NB, SRARP, CDH10, PPP2R2A, SFRP1, SPATA46, ADAMTS3, AZI2, IZUMO3, SIM1, TLE4, ARRDC3, PTPRU, CCR2, CHST7, KCTD21, NDST3, RNF122, PLPP4, CDCA7L, SEMA3D, MRE11, ANXA2, TM9SF3, ALG6, FAU, SPAG17, RPL34, DNAJC27, FBXL20, CADM1, UBE3A, GC, LMF2, MYOM2, TENM3, CCDC127, ACO1, ACSS3, ZNRF2, SLC16A7, GHITM, ADCYAP1, ADGRL3, CD200, FRMD5, CDH8, LCP2, NDUFB7, HDAC8, CIBAR2, TMEM183A, GFRA3, ARFGAP3, KLHL14, RPS6, COMTD1, NUDT12, ADGRL2, HSD17B4, TMPRSS7, PTP4A1, NONO, PDGFA, CCDC93, CA10, POLR1F, RSU1, BRINP1, SELENOH, PLOD3, TBXT, FABP2, PLA2G7, GRIK1, NLGN1, UBE2D1, LRRTM2, RNFT1, PLA2G2E, IYD, MERTK, TFPI, ITGB8, TSPAN5, LRRC71, TMEM168, MSN, KIRREL3, LRRC7, PUDP, SYAP1, YPEL5, ACER2, TNFRSF10D, MKLN1, KHDRBS3, ISY1, KLF4, CNOT6, KYNU, CLINT1, SET, KCNK9, BCKDHB, CYB5R3, CFH, PUF60, NDUFAF4, LRGUK, WDR5, SLC39A10, KCTD3, LYRM1, PSPC1, CEP162, ELAPOR2, TAGAP, RDH14, ZNF608, FUNDC1, CFAP126, NAA15, ERI1, GALNT17, RESF1, MAP2K6, AGO2, DIPK2A, GRXCR2, PAK1, RAB37, PRAME, DHX15, TENT4A, HOOK1, VIPR2, MSANTD3, ZP4, ZNF75D, PREP, IL2, ZNF395, RHOU, TTI2, TWIST1, LRRK2, GNAI1, PLCB1, PYCR3, TFF3, SYK, SARAF, HS6ST2

Column: DataSheet2.xls-High_5_0XvsHigh_2_5X-Symbol
Caption: Click here for additional data file
Genes (173): CDH10, CADM1, SELENOH, POFUT2, LRRC7, RARA, ATP13A1, TWIST1, CYB5R3, SARAF, GNAI1, NFIA, RNF122, CDCA7L, PAK1, PUDP, IZUMO3, PPM1D, ACBD6, GRIK1, NXNL2, AIMP1, ARFGEF1, SLC39A10, MKLN1, PLA2G7, MERTK, BCKDHB, KIR3DL1, FERMT1, ZNRF2, PROKR2, MSANTD3, ETAA1, NLGN1, IL2, HDAC8, GC, YPEL5, GSG1, LCP2, SLX9, OSR1, DIPK2A, TFF3, SPZ1, CD200, ADCYAP1, GFRA3, CCDC93, TBXT, CHST7, DNAJC27, CPS1, ST8SIA3, NDUFB7, PLOD3, TSPAN5, DEDD2, PTP4A1, CA10, SAXO1, BASP1, IL33, CYB5A, GALNT17, TMPRSS7, UBE2E2, SYAP1, POMK, CCR2, CTSC, RPS6, ADGRL2, CAVIN4, CCDC127, SSR1, ZNF75D, LYRM1, DMAC1, ZNF395, ITGB8, CDH8, PTPRU, NDUFAF4, RGL1, KIRREL3, SUPT3H, RMI1, CIBAR2, LGSN, PIK3R4, PRAME, GHITM, HDGFL3, CLINT1, CEP162, ADAMTS3, MSN, ZNF596, AZI2, PREP, DHX15, CFAP126, PPP6R3, MAPK8, CHRNA2, XCL1, IFITM3, FUNDC1, NONO, SLC25A14, FRMD5, HS6ST2, TLE4, TLE1, TENM3, INTS10, CCDC90B, ACSS3, TAGAP, BRINP1, BTNL9, RPL34, LRRTM2, SRARP, ARFGAP3, COMTD1, SNTN, HOOK1, MET, PLA2G2E, GRXCR2, SET, GABRB3, PLA2G4A, GRIA1, RDH14, CRISPLD1, LAMA4, UBE3A, NUDT12, WDR5, SFRP1, PPP2R2A, ATP6AP2, FMR1NB, NTRK3, RAB33A, FAM107A, VIPR2, SEMA3D, LRRC71, LRGUK, TERB2, KLF4, AP4B1, FABP2, PGM5, LMF2, ACO1, TMUB1, ASPH, UBN2, TTI2, ANXA2, MPZL1, ALG6, BTBD17, PUF60, KLHL14, RESF1, SLC16A7

Column: DataSheet2.xls-High_2_5XvsHigh_CON-Symbol
Caption: Click here for additional data file
Genes (161): RHOU, RALGPS1, TENT4A, PIK3R4, FUNDC1, PARD6G, FSTL5, ZNF350, MET, AEBP2, TFF3, CA10, LYRM1, POMK, TERB2, COMTD1, CIBAR2, CDH10, NLGN1, RESF1, YPEL5, FRMD5, DIPK2A, BRINP1, CCDC93, PEX2, RBFOX1, ITGB8, CEMIP2, ASB4, TWIST1, MPZL1, PAGE4, BTNL9, AZI2, INTS10, RASA1, CETN1, SLC16A7, ADCYAP1, ACBD6, AP4B1, ST8SIA3, SFRP1, C1QTNF7, VIPR2, SLC16A10, RPL34, CEP162, ADGRL2, GSK3B, ACSS3, ADGRB1, NDUFB7, BASP1, PAK1, PLOD3, RGL1, LRRC71, ARFGEF1, UBN2, SLX9, NONO, SAXO1, TBXT, ACER2, BCKDHB, GNAI1, FERMT1, CFAP126, GRIA1, CYB5R3, CCR2, SARAF, RPS6, POFUT2, PSPC1, SLC25A14, TMEM168, TAGAP, SLC35B4, TMSB10, PTPRU, GRIK1, NFIA, DMAC1, LRGUK, DNAJC27, RSPO3, CDCA7L, ALG6, RARA, PPM1D, LYPLAL1, TAB3, SET, MAPK8, IFITM3, NUDT12, KCTD3, RNF122, CADM1, SSR1, IL2, WRN, RAB33A, TSPAN5, CLINT1, ADGRL3, MRE11, PPP6R3, MKLN1, RDH14, ERI1, ZNF75D, MSANTD3, WDR5, TM9SF3, DHX15, CHD1L, ADAMTS3, TTI2, SYK, CPS1, ZNF395, ARFGAP3, SEC23IP, FABP2, PPP2R2A, TFPI, GHITM, ACO1, ETAA1, SLC38A9, MSN, RAB37, GALNT17, UBE3A, PLA2G4A, PRAME, TLE4, ZNRF2, PGM5, TNFRSF10D, SEMA3D, PTPN23, TENM3, SIM1, KIRREL3, BTBD17, ADGB, SHISAL2B, ZP4, VGLL3, CD200, KLHL14, SEL1L, GBE1, SNTN, TMED3, NDUFAF4

Column: DataSheet2.xls-High_5_0XvsHigh_CON-Symbol
Caption: Click here for additional data file
Genes (171): SAXO1, OSR1, CDCA7L, IFITM3, SEMA3D, PREP, RDH14, PAK5, SERPINA7, CEP162, CHM, FABP2, LRRC71, FERMT1, ARFGAP3, PAGE4, ACSS3, SLX9, TMSB10, TENM3, TERB2, TSPAN5, CPE, PTP4A1, TMUB1, PPP6R3, ARFGEF1, GALNT17, MSN, RNF122, CHST7, DNAJC27, TLE4, KCTD3, MAP2K6, ADAMTS3, AZI2, IRF4, SPTAN1, ZNRF2, NUDT12, INTS10, PAK1, ZNF75D, WDR5, ST8SIA5, CCR2, KYNU, GABRB3, UBE3A, ACO1, LYRM1, TFPI, PLA2G7, TMEM168, SPCS3, GC, MET, ZNF395, KIRREL3, ELAPOR2, ADGRL2, LRRTM2, NDUFB7, SFRP1, MRE11, GNAI1, CPS1, SLC16A10, ALG6, ADGRL3, POFUT2, PPP2R2A, PLOD3, GRIK1, WRN, CTSC, HOOK1, CADM1, PRAME, ABI2, SET, TBXT, MPZL1, KATNBL1, IZUMO3, GRIA1, KTN1, SARAF, BTNL9, RESF1, BRINP1, TFF3, RPL34, TMX3, CYB5R3, ANXA2, CHMP4B, GLDC, SLC15A4, DHX15, GHITM, PDE8A, MELK, ST8SIA3, SELENOH, TWIST1, TTI2, VIPR2, LYPLAL1, UBE2E2, MKLN1, RPS6, SLC25A14, HDAC8, YPEL5, KLHL14, LMF2, ERI1, BASP1, ZNF350, CLINT1, MEIS1, GYPC, IL2, TMPRSS7, MYOM2, NLGN1, NDST4, ATP13A1, CCDC93, SYK, LGSN, MRPS11, CITED2, KCNK9, GCSAM, CIBAR2, CCDC80, CFAP126, COMTD1, UBE2D1, RASA1, ARRDC3, SYTL4, FAU, TFF2, FMR1NB, ADCYAP1, DMAC1, ACER2, DEDD2, NONO, PIK3R4, NDUFAF4, SRARP, ITGB8, TMED3, SYAP1, PDGFA, DIPK2A, ACBD6, BCKDHB, ADGB, TENT4A, FOXJ2, TWIST2, SLC16A7, SNTN, CHRNA2, PTPRU

Column: DataSheet1.docx-0-Supplementary_Table_1_Primers_for_real-time_PCR_assays
Caption: Click here for additional data file
Genes (12): MTR, MAT2A, GAPDH, MAT2B, SDHA, BHMT, DNMT3A, ACTB, DNMT1, DNMT3B, AHCY, MAT1A
